Source: Rummagene, which extracts columns of genes from supplementary tables. Genes are given as human symbols even where the study used another organism, and not in the table's order.

Genes (12): ANK3, SPEN, KMT2C, ATM, CSMD3, FBN2, DNAH9, PTEN, MUC4, ARID1A, LRP2, KDM5C
Column: fonc-13-1207068.pdf-4-Unnamed_0

Paper: PMC10327293
